Paper: PMC8828712
Gene lists read by software from the paper's tables and supplementary files (Rummagene). Names were converted to human gene symbols, whatever the organism studied; row order is not kept.

Column: v1.xml-Table_1-Gene
Genes (9): CERS1, CERS2, CERS5, CERS6, ENPP7, SMPD1, SMPD2, SPTLC1, SPTLC2
